Paper: PMC9468826
Source: Rummagene, which extracts columns of genes from supplementary tables. Genes are given as human symbols even where the study used another organism, and not in the table's order.

Column: Table_1.docx-0-Table_1_Screen_for_potential_biomarkers_by_literature_research_2
Caption: as candidate RA biomarkers for further validation, including CCR7, KLRK1, TIGIT, and SLAMF1 ( **Supplementary Table 1**)  Click here for additional data file
Genes (27): ZAP70 GZMA CTLA4 CD8A CD69 CD19 IL7R KLRK1 LCK CD38 PRF1 IFNG CD40LG CD27 CCR7 CD48 CD247 PTPRC TIGIT CD28 SLAMF1 CD3E IL2RG CD2 SELL FASLG GZMB
